Paper: PMC4394220
Gene lists read by software from the paper's tables and supplementary files (Rummagene). Names were converted to human gene symbols, whatever the organism studied; row order is not kept.

Column: jcmm0015-2095-sd1.docx-0-Gene
Caption: The mRNA expression of osteoblast, adipocyte and EMT markers was determined using gene-specific primers (**Table S1**)
Genes (13): FABP4, GAPDH, RUNX2, CFD, LPL, SPARC, PPARG, SPP1, MMP28, IBSP, CEBPA, KRT19, SNAI1
